Paper: PMC10179617
Source: Rummagene, which extracts columns of genes from supplementary tables. Genes are given as human symbols even where the study used another organism, and not in the table's order.

Column: ijms-24-08317.nxml--Genetic_Modifier
Caption: influence of mutations on the remaining genes uncovering rare recessive conditions as shown in **Table 3**  Autosomal recessive conditions resulting from mutations associated with 22q11.2 hemizygosityPRODHSLC25A1GP1BBSCARF2SNAP29
Genes (10): RIOX2, KANSL1, NCOR2, JMJD1C, EP300, RREB1, CRKL, KDM7A, SEC24C, DGCR8
